Paper: PMC8611986
Source: Rummagene, which extracts columns of genes from supplementary tables. Genes are given as human symbols even where the study used another organism, and not in the table's order.

Column: 13020_2021_Article_520.nxml--Gene
Caption: pathways enriched by KEGG, involving 127 related diseases, signaling pathways and biological processes (Fig. **3**)  Aloin docking with key proteinsAKT1EGFRSRCCASP3MAPK8MAPK14
Genes (96): RAB11A, PCK1, CTSD, CCNA2, IGF1R, EGFR, REN, SERPINA1, RHEB, PGR, PLAU, ERBB4, PDE5A, SORD, AR, SYK, GSK3B, PTPN1, ADAM17, GSR, LYZ, OTC, KIT, GSTP1, CHEK1, KDR, SELP, NR1I2, SRC, PAH, F2, MMP7, PARP1, SOD2, MMP8, HSPA8, JAK2, RAB5A, CSNK2A1, PDPK1, CTSK, HK1, ANXA5, NQO1, AURKA, FKBP1A, FGFR1, TGFBR1, DHFR, HSP90AA1, ESR2, PIM1, CCL5, GC, PPIA, AKT1, MMP13, CDK6, PGF, SULT2A1, TYMS, F7, RHOA, AKR1B1, CDK2, ALB, MAPK8, PRKACA, LDHB, RXRA, HMGCR, CTNNA1, AHCY, MAPK14, CASP3, NOS2, CTSG, TTR, PNP, PPARG, ESR1, HSD17B1, RAC2, BACE1, NOS3, MAPK10, CASP7, MMP3, LCK, APRT, AKR1C3, XIAP, TYMP, CDA, EPHA2, CTSB

Column: 13020_2021_Article_520.nxml--Gene_name
Caption: pathways enriched by KEGG, involving 127 related diseases, signaling pathways and biological processes (Fig. **3**)  Aloin docking with key proteinsAKT1EGFRSRCCASP3MAPK8MAPK14
Genes (54): APRT, HMGCR, SYK, PIM1, RAC2, MAPK14, ESR2, DHFR, HSP90AA1, KIT, SRC, KDR, GSK3B, XIAP, CDK6, GC, CDK2, NOS2, TGFBR1, CASP3, AKT1, ESR1, CCL5, NR1I2, AR, GSTP1, EPHA2, CCNA2, IGF1R, REN, PPARG, CTSK, MMP8, MMP13, PARP1, MMP3, AURKA, JAK2, CTSB, EGFR, TYMS, CTSD, MAPK8, TTR, CHEK1, ADAM17, ANXA5, PGF, RHOA, FGFR1, ALB, ERBB4, MMP7, PLAU

Column: 13020_2021_Article_520.nxml--Target_gene
Caption: pathways enriched by KEGG, involving 127 related diseases, signaling pathways and biological processes (Fig. **3**)  Aloin docking with key proteinsAKT1EGFRSRCCASP3MAPK8MAPK14
Genes (6): EGFR, AKT1, MAPK8, SRC, CASP3, MAPK14
